Paper: PMC12378600
Source: Rummagene, which extracts columns of genes from supplementary tables. Genes are given as human symbols even where the study used another organism, and not in the table's order.

Column: tkaf047.nxml-Table_2-Checkpoint
Genes (5): HAVCR2 TIGIT TNFRSF4 CTLA4 BTLA
